Gene lists read by software from the paper's tables and supplementary files (Rummagene). Names were converted to human gene symbols, whatever the organism studied; row order is not kept.

Genes (71): ANTXR2, TLR4, IRF7, NFKBIB, NOD1, NFKB1, TAB1, IFNAR2, RBCK1, CARD6, TBK1, RNF31, CASP4, NAMPT, RIPK2, BIRC2, MEFV, OAS3, PLCB4, CXCL8, EIF5A, TANK, MAPK11, NLRX1, STAT1, GABARAPL2, STAT2, TP53BP1, DHX33, MAPK12, NFKBIA, GSDMD, MYD88, PLCB1, TRAF3, MAVS, RIPK1, VDAC1, HSP90AA1, NLRP3, BCL2, BIRC3, JAK1, MAPK3, TXN, STING1, OAS1, PANX1, NLRP12, OAS2, IKBKB, CCL2, NOD2, TRPV2, BCL2L1, MAPK9, TNF, TNFAIP3, TAB3, HSP90AB1, MAPK10, IL1B, BRCC3, IKBKE, RNASEL, SUGT1, IL6, CHUK, CAMP, IRAK4, ANTXR1
Column: Data_Sheet_9.xls-04621-NOD-like_receptor-Gene_Symbol
Caption: chemokine signaling pathway, cytokine-cytokine receptor interaction, and RIG-I-like receptor signaling pathway (Table 3 and **Supplementary Data Sheet 9**)  Detailed information of the major immune-related signal pathway  Click here for additional data file

Genes (48): CXCL10, MAPK9, MAPK12, CHUK, CXCL11, CD14, MAP2K3, IFNAR2, CD80, MAP2K6, CTSK, IL6, MAP2K1, MAPK3, PIK3R1, TRAF3, TNF, TLR4, IKBKB, TLR3, MAPK11, CD40, STAT1, MAPK10, NFKBIA, IRAK4, IRF5, IL12B, RIPK1, AKT3, TICAM2, CCL4, MAP3K8, IRAK1, TLR2, IRF7, TIRAP, LY96, CXCL9, MYD88, CXCL8, EIF5A, NFKB1, TAB1, IKBKE, TBK1, TLR5, IL1B
Column: Data_Sheet_9.xls-04620-Toll-like_receptor-Gene_Symbol

Genes (46): STAT2, MAPK3, NFKB1, NFKBIA, MAPK12, NFATC4, RRAS2, PLK3, MAPK10, BCL10, PPP3CC, IL1B, EGR2, CCL22, CLEC1B, IRF1, MAPKAPK2, CCL17, MRAS, NLRP3, FCER1G, BCL3, STAT1, MDM2, PIK3R1, MAPK11, IL10, IKBKB, ARHGEF12, IKBKE, IL6, MAP3K14, IL12B, KSR1, CLEC4E, MAPK9, AKT3, CHUK, PTGS2, TNF, EIF5A, CALM3, EGR3, NFKB2, RELB, IL23A
Column: Data_Sheet_9.xls-04625-C-type_lectin_receptor-Gene_Symbol

Genes (71): CXCL8, RAP1B, ADCY4, ADCY5, IKBKB, PTK2B, NFKBIB, CCL22, STAT2, CX3CR1, MAP2K1, PIK3R5, GNG11, GNAI1, NFKB1, SHC1, CCL14, BCAR1, GNB1, PLCB1, CCL21, CXCR1, PLCB4, ADCY7, GSK3B, CHUK, STAT1, CCL19, CCR1, TIAM1, CCR2, PXN, MAPK3, ADCY6, HCK, RAC2, AKT3, PIK3R1, CXCR2, ADCY9, STAT3, GNB5, NFKBIA, GNG3, ITK, ELMO1, CCL7, XCR1, CXCL16, GSK3A, CXCL12, PRKACB, ROCK2, CCL2, CXCL9, CXCL10, CCL4, RASGRP2, SHC3, ARRB1, GNG4, CXCL11, GNGT2, ROCK1, GRK7, CCL17, JAK2, VAV1, CX3CL1, NCF1, ADCY2
Column: Data_Sheet_9.xls-04062-Chemokine-Gene_Symbol

Genes (98): CCL4, CSF3, AMHR2, IL13RA1, TNFSF15, IL1R1, CNTFR, CCL21, CCL22, CXCR1, CXCL16, CX3CL1, CSF2, CXCL12, ACKR3, LTA, IL31RA, IL27, IFNG, CXCL11, TNFRSF21, CD40, IL10, IL17RA, IL2RG, TNF, CCL2, CSF2RB, IL33, CXCL17, ACKR4, IL34, IL1RAP, ACVR1B, IL15RA, IL1R2, BMP2, IL1B, EDA2R, CCR2, TGFB2, CX3CR1, LEPR, IFNAR2, TNFSF12, CSF1, TNFRSF12A, GDF11, BMP7, EDA, CCL19, IL10RB, IL17RB, CCR1, IL23A, IFNLR1, TGFB3, IFNGR2, CCL14, TGFBR1, LIF, LTBR, CXCL8, TNFRSF1B, TNFRSF11A, CCL7, IL36R, CLCF1, CXCR2, BMP6, IL7R, IL4R, IL1RN, IL36A, IL11RA, IL6ST, BMPR1A, GDF10, CXCL10, ACVR1, CCL17, LIFR, TNFRSF1A, XCR1, OSM, TNFRSF9, TNFRSF11B, FAS, OSMR, TNFRSF19, CXCL9, CD70, IL6, IL12B, CSF3R, BMPR2, IL22, IL1A
Column: Data_Sheet_9.xls-04060-Cytokine-cytokine_recepto-Gene_Symbol

Genes (33): IFIH1, MAVS, DHX58, MAPK9, NFKBIA, NLRX1, AZI2, DDX3X, CXCL8, IKBKB, IL12B, MAP3K1, ISG15, TNF, IRF7, TBK1, TRAF3, NFKBIB, CXCL10, RNF125, CASP10, MAPK10, MAPK11, STING1, RIPK1, IKBKE, RIGI, NFKB1, CHUK, MAPK12, TANK, TKFC, TRIM25
Column: Data_Sheet_9.xls-04622-RIG-I-like_receptor-Gene_Symbol

Paper: PMC8131872
